Paper: PMC134484
Gene lists read by software from the paper's tables and supplementary files (Rummagene). Names were converted to human gene symbols, whatever the organism studied; row order is not kept.

Column: gb-2002-3-10-research0055.nxml--Abbreviation
Caption: for each term was determined by taking the average occurrence of the set of **2**  List of genes used to illustrate the technique and their abbreviationsABCB2AK3B2MBIRC3CFLARDUSP1DUSP4DUSP5G1P3GADD45AGADD45BGBP1GCH1H2AFOHLA-FIFITIFITMIL15RIL7RIP10IP9IRF4IRF7ISG15ISG20MCP2MCP3MIGMIP3AMMP9MT1AMX1MX2NFKB1NFKB2NFKBIANR4A3NRP2OASPDE4BPSMAPSMEPTP1BRANTESSOD2STAT1STAT4TNFAIP3TNFAIP6TRAF1VEGF
Genes (45): SMOC1, GCH1, CCL7, VEGFA, MT1A, MX1, TRAF1, MMP9, IRF4, IRF7, TNFAIP3, CFLAR, ISG15, BIRC3, STAT4, STAT1, DUSP1, PDE4B, IL7R, B2M, CXCL11, H2AC18, ISG20, FOLH1, SOD2, AK3, IFI6, NFKBIA, DUSP4, MX2, PTPN1, NRP2, CCL5, CXCL9, GBP1, TNFAIP6, NR4A3, HLA-F, NFKB2, NFKB1, CCL20, GADD45B, DUSP5, GADD45A, TAP1
